Gene lists read by software from the paper's tables and supplementary files (Rummagene). Names were converted to human gene symbols, whatever the organism studied; row order is not kept.

Genes (7): CACNA1C CACNB2 PKP2 RRAD SCN10A SCN1B SCN5A
Column: ijms-25-12034.nxml-Table_1-Gene

Paper: PMC11593457
